Paper: PMC7412869
Source: Rummagene, which extracts columns of genes from supplementary tables. Genes are given as human symbols even where the study used another organism, and not in the table's order.

Column: Table_6.xlsx-Página1-Unnamed_11
Caption: comprising 11 primate species. Among the 30 genes under adaptive selection in B. arachnoides (**Supplementary Material 6**)  Click here for additional data file
Genes (30): CEACAM1, MRPS14, MEF2D, MINDY2, CLEC17A, OAS2, SPINT1, BLTP3B, PRPS1, SOAT1, DDX52, HLA-DRB1, FLVCR2, ZSWIM8, EMCN, UBXN2B, DNAJC4, APOBEC3G, SLC39A13, BMS1, SLC15A2, ZBTB44, ITGAM, AKAP11, ECM1, VAPB, TAF9B, PPEF1, GZMH, RABEP2

Column: Table_7.xlsx-GENE_SOB_SELEÇÃO_26-12-19-Unnamed_2
Caption: Click here for additional data file
Genes (27): DNAJC4, SLC15A2, GZMH, PPEF1, RABEP2, OAS2, CLEC17A, AKAP11, HLA-DRB1, ZSWIM8, APOBEC3G, BLTP3B, FLVCR2, SLC39A13, PRPS1, BMS1, ECM1, ZBTB44, TAF9B, CEACAM1, SOAT1, UBXN2B, DDX52, MRPS14, EMCN, MEF2D, MINDY2
